Paper: PMC4940109
Source: Rummagene, which extracts columns of genes from supplementary tables. Genes are given as human symbols even where the study used another organism, and not in the table's order.

Column: mmr-14-02-1483.nxml--Symbol
Caption: KIT and HDAC2, which had degrees of 81, 64, 63, 50 and 46, respectively (**Table II**)  Comparison of 19 differentially expressed genes between the two types of lung cancerDirFGFR3EPAS1KITNKX3-1TGFBR2WNT4HSP90AA1MAPK10BCL2HDAC2CDK2RAD51MAP2K1ITGA3DVL3CDK4CKS1BDAPK1FZD7
Genes (19): BCL2 CDK2 CDK4 CKS1B DAPK1 DVL3 EPAS1 FGFR3 FZD7 HDAC2 HSP90AA1 ITGA3 KIT MAP2K1 MAPK10 NKX3-1 RAD51 TGFBR2 WNT4
